Source: Rummagene, which extracts columns of genes from supplementary tables. Genes are given as human symbols even where the study used another organism, and not in the table's order.

Genes (60): AGAP4, ANKMY1, ANKRD23, ANKRD36C, ARMCX4, ATF4, ATF5, BCL2L11, CCDC150, CEP126, CHST2, CPS1, DDIT3, DET1, DNAH1, EHBP1L1, EPB41L4B, FAM13B, FAM50B, FMO4, FSBP, GAL, GCNA, GLRB, GOLGA8A, GOLGA8B, HCN2, HOXA6, IFRD1, LNP1, MAP3K10, MAPK8IP1, MATK, MMP15, MYO5B, NAIP, NPIPB15, NPIPB7, OBSCN, PAQR5, PNRC2, PPP1R15A, PRELID3A, PTP4A1, PTPN21, RAB35, RPP25, SANBR, SAT1, SH3RF3, SLC24A1, SLC35A4, SPMIP4, TEX14, UCP2, VANGL2, ZNF22, ZNF432, ZNF79, ZSCAN5A
Column: elife05033s002.xlsx-source_data_2A-Unnamed_4
Caption: grey box are those that change less than twofold in RPF or mRNA reads. **Figure 1—source data 2A**  Source data for Figure 1.(A) Significant translational changes in Tm-treated cells. List of genes that change more than twofold in translational efficiency after 1 hr of Tm treatment. mRNA (Tm/UT) represents log2-fold changes in mRNA levels between Tm and untreated samples, and Ribo-Seq (Tm/UT) represents log2-fold changes in RPFs between Tm- and un-treated samples (UT). Only genes with a log2-fold change >|1| and a FDR-corrected p-value <0.1 were included in the table. Known ISR-translational targets are highlighted in pink and targets containing previously identified uORFs are highlighted in green. (B) ISR-translational targets containing uORFs. List of genes that change more than twofold in translational efficiency after 1 hr of Tm treatment and contain previously identified uORFs. Ribo-Seq (Tm/UT) represents log2-fold changes in RPFs between Tm- and un-treated samples (UT). (C) Significant translational changes in Tm and ISRIB-treated cells. List of genes that change more than twofold in translational efficiency after 1 hr of Tm and ISRIB treatment. mRNA [(Tm + ISRIB)/UT] represents log2-fold changes in mRNA levels between Tm and ISRIB-treated and untreated samples and Ribo-Seq [(Tm + ISRIB)/UT)] represents log2-fold changes in RPFs between Tm and ISRIB-treated and untreated samples. Only genes with a log2-fold change >|1| and a FDR-corrected p-value < 0.1 were included in the table. (D) Significant translational changes in ISRIB-treated cells. List of genes that change more than twofold in translational efficiency after 1 hr of ISRIB treatment. mRNA (ISRIB/UT) represents log2-fold changes in mRNA levels between ISRIB-treated and untreated samples and[SPACE]Ribo-Seq (ISRIB/UT) represents log2-fold changes in RPFs between ISRIB-treated and untreated samples. Only genes with a log2-fold change >|1| and a FDR-corrected p-value < 0.1 were included in the table. (E) Alignment of sequencing libraries. Total number of reads and the percentage of reads for both mRNA-seq and ribo-seq libraries that align to the genome and ORF for all conditions (UT, Tm, Tm + ISRIB, ISRIB) and for each replicate.DOI: http://dx.doi.org/10.7554/eLife.05033.004

Genes (7): BCL2L11, PNRC2, PTP4A1, SAT1, SLC35A4, SPMIP4, UCP2
Column: elife05033s002.xlsx-source_data_2B-Unnamed_1

Paper: PMC4341466
